Source: Rummagene, which extracts columns of genes from supplementary tables. Genes are given as human symbols even where the study used another organism, and not in the table's order.

Genes (12): BRD4, CREBBP, ELF3, EP300, EPCAM, JUN, KLF5, SLC29A1, SMARCA4, TBP, VIM, ZEB1
Column: Supplementary_Data2.xlsx-Tabelle1-Supplementary_Table_I_qPCR-_and_ChIP-Primer

Genes (594): ABCA12, ABCC3, ABCG2, ABHD17C, ABLIM1, ABTB2, ACER2, ACOT11, ACSL1, ACSL3, ACSM3, ACSS2, ADGRG1, ADH1C, ADH6, ADM, AFAP1L2, AGR2, AHR, AKAP1, AKR1C3, AKR7A3, ALDH1A3, ALDH3B1, ALOX5, ALPG, ALPP, ANGPTL1, ANKEF1, ANKRD22, ANKS4B, ANO1, ANXA4, APOBEC1, APOBEC3B, APOBEC3G, AQP3, ARAP3, ARFGEF3, ARHGAP21, ARHGEF38, ARID5B, ASB9, ASS1, ATP10B, ATP1A1, ATP1B1, ATP2B1, ATP8B1, ATP9B, AVPI1, B3GALT5, B3GNT3, B4GALNT3, BAG1, BAIAP2L2, BAMBI, BCAS1, BCL2L14, BCL2L15, BDKRB2, BHLHE41, BICC1, BIN1, BLNK, BLVRB, BTBD16, BTG1, BTG2, BTNL8, BZW2, C1orf116, C1orf21, C2CD4A, C3, C5AR1, CA13, CA2, CABLES1, CACNG4, CACNG6, CALB1, CALB2, CAMK2N1, CAPN8, CASP14, CAST, CAT, CATSPERB, CCDC198, CCK, CCL26, CD109, CD24, CD44, CD46, CD82, CDC42EP4, CDC42EP5, CDH1, CDR2L, CDS1, CEACAM1, CEACAM5, CEACAM6, CEACAM7, CEBPB, CEMIP, CEMIP2, CFH, CIDEC, CKMT1A, CKMT1B, CLDN2, CLMN, CLU, CMBL, CNGA1, CNKSR3, CNTNAP2, COBLL1, COL12A1, COMTD1, CRACDL, CREB3L1, CREB3L3, CREG2, CTSC, CTSD, CTSH, CXCR4, CXXC5, CYP2B6, CYP3A5, CYP4F12, CYP4F3, DAPK1, DBI, DEFB1, DEPP1, DHCR7, DHRS3, DMBT1, DNER, DOK4, DPP4, DRD1, DYRK2, EDAR, EDIL3, EDN1, EEIG1, EEPD1, EFNA5, ELF3, ENC1, EPAS1, EPB41L3, EPB41L4B, EPHA4, EPHB3, EPN3, EPS8, ERBB3, ERLN, ERMP1, ERP27, ERVMER34-1, EVA1C, EYA1, EZR, F2RL1, F5, FAM107B, FASN, FBP1, FDFT1, FDPS, FER1L6, FGF18, FGFBP1, FGFR2, FGFR4, FLNA, FLRT3, FN1, FNIP2, FOXA1, FOXA2, FOXQ1, FRK, FST, FUT4, FXYD3, FYB1, FZD5, FZD7, GALNT1, GALNT3, GALNT5, GALNT7, GATA3, GATM, GCNT3, GDA, GDPD3, GJB2, GLIS3, GMDS, GOLM1, GPAT3, GPR39, GPRC5A, GPX2, GRAMD1B, GRB14, GRHL3, GRK5, GSR, GSTA1, HES1, HLA-DRA, HMGCR, HMGCS1, HMGCS2, HNF1B, HNF4A, HNMT, HPGD, HR, HSD17B2, HSDL2, HSPB8, HSPG2, HYAL1, HYAL4, IDH1, IDI1, IGFBP3, IKBKE, IL18R1, IL1RAP, IL1RN, IL33, IMPA2, INPP4B, INSIG1, IQGAP2, ITGA1, ITGA2, ITPRIP, IVL, JAG1, JPH1, KALRN, KCNE3, KCNK5, KCNQ3, KIAA1217, KIAA1671, KITLG, KLF3, KLF7, KLHDC7A, KLK11, KPNA7, KRT15, KRT19, KRT23, KRT4, KYNU, LACTB2, LAD1, LBH, LBR, LCN2, LDLR, LDLRAD1, LEMD1, LFNG, LGR4, LHFPL2, LIMA1, LIMS1, LIPA, LIPG, LIPH, LMNA, LMO2, LMO4, LOXL4, LPIN1, LRATD1, LRP8, LRRFIP1, LSS, LYPD3, LYPD6B, LYRM1, LYZ, MAB21L4, MACC1, MALL, MAN1A1, MAOA, MAOB, MAP3K5, MBOAT1, MCU, ME3, MECOM, METRNL, MGAT3, MGST1, MID1, MILR1, MLPH, MMAB, MMP15, MMP28, MMP7, MOB3B, MPZL2, MS4A8, MSLN, MSMO1, MTCL1, MUC13, MUC16, MUC3A, MUC5AC, MVD, MYC, MYH14, MYLIP, MYO10, MYO1B, MYO5B, MYORG, NAALADL2, NACA, NBEAL2, NCOR2, NDNF, NEBL, NECTIN1, NEDD9, NEK6, NEURL3, NFE2L3, NHERF1, NKX1-2, NMU, NMUR2, NOLC1, NOTCH1, NOTCH3, NPAS2, NR1D1, NR2F2, NR5A2, NRG4, NUDT4, NWD1, ODAM, OLFM4, OMA1, OSBPL10, OSBPL1A, OSGIN1, OTUD1, PADI2, PADI3, PAG1, PCDH1, PCSK5, PCSK9, PDE9A, PDIA6, PDLIM1, PDLIM5, PDZD8, PERP, PGCKA1, PI3, PIP5K1B, PIR, PKHD1, PLA2G10, PLA2G4A, PLAAT3, PLCD3, PLCE1, PLCH1, PLCL2, PLCXD3, PLD1, PLEKHG6, PLEKHS1, PLLP, PLPP2, PLPP3, PLXNA2, PLXNA4, PMEPA1, POF1B, POU2AF3, PPA1, PPARG, PPARGC1A, PPARGC1B, PPFIBP2, PPP1R12B, PPP1R1B, PRKCA, PRKCD, PROM1, PROM2, PRR15, PRR15L, PRSS12, PSAPL1, PSCA, PSD3, PTGER4, PTGES, PTGS2, PTPRB, PTPRH, PTPRK, PTPRR, PTPRU, RAB20, RAP1GAP, RAPGEF5, RAPGEFL1, RARRES1, RASSF10, RASSF6, RASSF9, RCAN1, RDH10, RERG, RGCC, RHOB, RHOBTB1, RHOU, RHOV, RND3, RNF128, RNF144B, RNF223, ROR1, RSPH1, RXRA, S100A4, S100P, SACK1A, SAT1, SCARA5, SCARB1, SCD, SCIN, SDR16C5, SEMA3B, SEMA5A, SERINC5, SERPINB5, SERPINE2, SESTD1, SGK1, SGK2, SGPP2, SH3BGRL2, SH3RF2, SLC12A2, SLC16A7, SLC1A7, SLC22A3, SLC26A9, SLC29A1, SLC2A12, SLC30A1, SLC37A2, SLC38A4, SLC43A1, SLC44A4, SLC4A4, SLC6A6, SLC6A9, SLCO3A1, SLPI, SMAD6, SNTB1, SORBS2, SOX4, SOX9, SP6, SPATA13, SPDEF, SPINK1, SPINK5, SPOCK1, SPOCK2, SQLE, SQSTM1, SREBF1, SRI, SRPX2, SSBP3, ST3GAL1, ST6GAL1, ST6GALNAC1, STEAP3, STK39, STOM, STON2, STS, STX3, SULF2, SURF6, SVIL, SYBU, SYT7, SYTL2, TACC2, TAGLN2, TBC1D4, TBL1X, TCN1, TENT5A, TES, TESC, TFF1, TFF2, TFRC, TGFB2, TGFBI, TGFBR2, TJP3, TKT, TLR4, TLR6, TM4SF5, TMED3, TMEM139, TMEM158, TMEM164, TMEM62, TMEM97, TMPRSS2, TMPRSS4, TMTC2, TNFRSF11B, TNFRSF1B, TNFSF9, TNIK, TNNC1, TOB1, TOM1L2, TOX3, TPM4, TRIB2, TRNP1, TSC22D3, TSPAN1, TSPAN15, TSPAN2, TSPAN3, TSPAN5, TSPAN8, TTC22, TTYH1, TUBA4A, TXK, UBASH3B, UGT1A1, UNC5B, UPK3B, UST, VDR, VIL1, VILL, VIPR1, VSIG2, VSIR, VTCN1, XDH, XYLT1, ZBTB7C, ZDHHC9, ZMIZ1, ZNF488, ZNF703
Column: Supplementary_Data3.xlsx-classical_down_A485_vs_con-Unnamed_7

Genes (119): ABCC3, ACOX2, ADAM19, ADGRG1, ADRA1B, AFAP1L2, AHNAK2, ANK1, ARL4C, ATP2B4, AXL, C6orf132, CALB2, CD44, CDH1, CDKN1A, CHST15, CITED2, CLCF1, COXFA4L3, DKK1, ENC1, EPHB2, ETS2, FASN, FGF1, FGFBP1, GADD45A, GJB3, GPAT3, GPRC5A, GRIN2A, HAS2, HDAC9, HIVEP3, HMGA1, HMGCS1, IFFO2, IGFBP3, IGFBP4, IL32, IL6R, INSIG1, ITGA10, ITGB4, ITPRID2, JAG1, JUN, KLF4, KRT15, KRT18, KRT19, KRT8, KRT80, LAMB3, LAMC2, LFNG, LPAR3, LPIN1, MICAL2, MISP, MLPH, MMP2, MN1, MYEOV, NAV1, NFATC2, NGEF, NOG, NPAS2, NR2F1, NRP1, NRP2, OSBPL10, PHLDB2, PMEPA1, PODXL, PPP1R1B, PRSS23, PTPRH, RAB31, RASL11A, RIN1, RUNX1, S100A10, SCG2, SEMA3F, SEMA6B, SERPINA1, SGK1, SH2D5, SH3RF2, SLC4A7, SP6, SPARC, SPATS2L, SPSB1, STMN3, SYNJ2, SYTL2, SYTL3, TACC2, TAGLN2, TANC2, TFAP2C, TFRC, TGFBI, TGFBR3, TGM2, THSD4, TLE3, TNFRSF11B, TNFRSF21, TRIB1, TRIB2, TRIM55, TSPAN1, TUBA4A, ZMIZ1
Column: Supplementary_Data4.xlsx-basal_A485_vs_con-Unnamed_7

Genes (40): APLP1, CCN2, CLU, CR2, CYFIP2, DHRS7, EGFL8, F5, FAM229B, GNS, GSN, HLA-DQB1, IFI6, IGSF10, ITGA1, KRT73, LRP1B, LRRC49, LTBP1, MAPT, MFGE8, NRGN, PAM, PHLDB2, PLEKHB1, PNMA2, PROS1, PTRH1, REPS2, SCPEP1, SELL, SLC7A8, SRPX, SYNPO, TEF, TMOD2, TRABD2A, TUBA1A, VAT1, WDR54
Column: Supplementary_Data5.xlsx-classical_up_SAHA_vs_con-Unnamed_7

Paper: PMC10807649
